Paper: PMC4035846
Gene lists read by software from the paper's tables and supplementary files (Rummagene). Names were converted to human gene symbols, whatever the organism studied; row order is not kept.

Column: scrt413.nxml--HUGO
Caption: a barrel-like structure composed of four rings that consist of seven subunits (α7β7β7β7) (Figure **1**)  Overview of the specific proteasome subunits that influence the pluripotent and differentiated statePSMD11PSMD14PSMD8PSMC4PSMB6PSMB7PSMB5PSMB9PSMB10PSMB8PSME1PSME2
Genes (12): PSMB6 PSMD11 PSMB10 PSME2 PSMC4 PSMB8 PSMD8 PSMD14 PSME1 PSMB9 PSMB7 PSMB5
